Paper: PMC10926146 (part 4 of 8)
Gene lists read by software from the paper's tables and supplementary files (Rummagene). Names were converted to human gene symbols, whatever the organism studied; row order is not kept.

Column: mmc3.xlsx-oligodendroglioma-Unnamed_4
Genes (1515): A2M, A2ML1, AADAT, AASS, ABCA1, ABCA8, ABCC4, ABCC9, ABCD1, ABCG2, ABHD15, ABHD4, ABHD5, ABI3, ABI3BP, ACBD7, ACOT1, ACP5, ACTG1, ADA, ADAM28, ADAMTS8, ADAMTS9, ADAP2, ADCY2, ADCY7, ADORA3, ADRB1, ADRB2, AEBP1, AGA, AGPAT5, AGRN, AGTRAP, AHCY, AIF1, AIMP2, AK5, AKAP13, AKAP19, AKAP3, AKNA, AKR1C3, ALCAM, ALDH1B1, ALDH2, ALDH3B1, ALDH4A1, ALDH9A1, ALK, ALOX5AP, ALPL, AMOT, AMOTL2, AMZ1, ANGPTL2, ANGPTL4, ANKRD45, ANLN, ANO5, ANO6, ANTXR1, ANTXR2, ANXA5, AOAH, APBB1IP, APBB2, APCDD1, APLF, APLN, APLNR, APOC1, APOD, APOE, APOL6, APOLD1, APOM, AQP4, AQP6, ARAP2, ARC, ARHGAP10, ARHGAP11A, ARHGAP18, ARHGAP24, ARHGAP25, ARHGAP28, ARHGAP30, ARHGAP31, ARHGAP32, ARHGAP42, ARHGDIB, ARHGEF6, ARID5B, ARL4A, ARMH4, ARNT2, ARPC1B, ARRDC2, ARRDC4, ASAP3, ASCL1, ASXL3, ATOH8, ATP10A, ATP10D, ATP13A4, ATP6V0E1, ATP7A, ATRNL1, AXL, AZGP1, B2M, B3GALT2, B3GAT1, B3GNT2, B3GNT9, BAALC, BAIAP3, BAMBI, BARD1, BATF2, BAZ1A, BBOX1, BCAN, BCAT1, BCHE, BCKDHA, BCL11A, BCL11B, BCL2, BCL2L11, BCL6B, BDH2, BEND5, BGN, BIN2, BMP2, BMP6, BMP7, BMP8A, BMPR1B, BNC2, BRCA1, BST2, BTBD17, BTG3, BTK, BTN3A2, C10orf90, C1QA, C1QB, C1QC, C1QL1, C1QTNF1, C1R, C1orf198, C22orf23, C2CD4C, C2orf72, C3, C3AR1, C4A, C5AR1, C6orf120, C7orf25, CA12, CA2, CACHD1, CACNA1H, CACNA2D4, CACNG4, CALCRL, CAMK2A, CAMKV, CAPG, CARHSP1, CASTOR1, CAT, CAV1, CAVIN2, CBX2, CC2D2A, CCDC102A, CCDC14, CCDC15, CCDC160, CCDC71, CCDC73, CCDC80, CCDC85A, CCL2, CCN1, CCN2, CCNB2, CCNB3, CCND1, CCND2, CCNYL1, CCRL2, CD109, CD163, CD24, CD302, CD37, CD38, CD4, CD44, CD53, CD63, CD68, CD74, CD81, CD82, CD9, CD93, CD99, CDC14A, CDC14B, CDC20, CDC25A, CDC42EP1, CDCA5, CDCA7, CDCA7L, CDH1, CDH11, CDH13, CDH2, CDH20, CDH6, CDH8, CDHR1, CDK1, CDK2AP1, CDK6, CDKN1A, CDKN1C, CDKN2B, CDT1, CDYL, CENPF, CENPN, CENPQ, CFI, CH25H, CHADL, CHCHD5, CHEK2, CHGA, CHI3L1, CHL1, CHML, CHRDL1, CHST1, CHST14, CHST15, CHST3, CHST9, CIB1, CKLF, CLDN11, CLEC2D, CLIC1, CLIC4, CMBL, CMPK2, CMTM1, CMTM3, CMTM5, CNKSR3, CNN2, CNP, COL14A1, COL1A2, COL3A1, COL4A1, COL4A2, COL4A5, COL4A6, COL5A2, COQ2, CPM, CPNE2, CPNE5, CPS1, CPT1A, CRACD, CREB3L1, CREB3L2, CRIP2, CRISPLD1, CRTAC1, CRYAB, CRYBG3, CSF1R, CSF2RB, CSGALNACT1, CSMD3, CSPG4, CSPG5, CSRP2, CTNNA2, CTSC, CTSO, CTSS, CTTNBP2, CTXN1, CUX2, CX3CL1, CX3CR1, CXCL12, CXCL14, CXCL16, CXCR4, CYB561D2, CYBA, CYBB, CYBRD1, CYFIP1, CYP1B1, CYREN, CYTH4, CYTIP, DAAM2, DAD1, DAG1, DAP, DAPK1, DBI, DBX2, DCC, DCHS1, DCHS2, DCLK2, DCX, DDAH2, DDN, DDO, DDR1, DDX60, DDX60L, DECR1, DEPDC7, DGAT2, DGKB, DHCR7, DHFR2, DHRS3, DHRS4, DHRSX, DIAPH2, DIAPH3, DIO2, DIPK1C, DIPK2B, DIRAS3, DISC1, DISP3, DLL1, DLL3, DNAAF19, DNAH7, DNAH9, DNASE2, DNER, DOCK1, DOCK10, DOCK11, DOCK2, DOCK8, DOK1, DOK5, DOLK, DPEP2, DPP10, DPYD, DPYSL3, DRAM1, DRP2, DSCAM, DSCAML1, DTX3L, DUSP19, DUSP6, DYRK3, E2F1, E2F3, EBF4, ECE1, EDA, EDN3, EDNRA, EDNRB, EEPD1, EFEMP1, EFHD1, EFNB3, EGFR, EGLN3, EGR3, EHHADH, EIF3CL, EIF4EBP1, EIF4EBP3, EIF5A2, EIF5AL1, ELF1, ELF4, ELFN1, EML1, EMP1, EMX2, ENAH, ENC1, ENKUR, ENOX1, ENPP2, ENPP6, ENTREP1, EPAS1, EPB41L2, EPB41L4A, EPHA3, EPHB2, EPHB4, EPOP, ERAP1, ERAP2, ERBB2, ERBB3, ERBIN, ERMAP, ETFRF1, ETNK2, ETS1, ETV4, ETV6, EVC, EVI2A, EVI2B, EYA2, EZR, F12, F13A1, F3, F5, F8, FA2H, FADS1, FADS2, FAM120C, FAM124B, FAM167A, FAM181B, FAM78A, FAM81A, FANCF, FAS, FAT3, FAT4, FBLN5, FBN1, FBXL14, FBXL18, FBXL7, FBXO32, FBXO36, FCER1G, FCGBP, FCGR1A, FCGR2A, FCGR3A, FCGRT, FDXACB1, FERMT1, FGD2, FGD3, FGD5, FGF11, FGF13, FGF2, FGFBP3, FHL3, FHOD3, FIBIN, FILIP1, FILIP1L, FJX1, FKBP10, FKBP5, FLI1, FLRT1, FLRT2, FLT4, FLVCR2, FMO4, FMOD, FN1, FNDC3B, FOSB, FOXD1, FOXJ1, FOXM1, FOXO1, FOXO3B, FPR1, FREM2, FRMD4B, FRMPD1, FSCN1, FSTL1, FXYD5, FYB1, FYCO1, FZD5, FZD8, G6PC3, GAB1, GAB2, GADD45A, GAL3ST1, GAL3ST4, GALM, GALNT10, GALNT6, GAS1, GASK1B, GATA2, GATD3, GBP1, GBP2, GBP3, GBP4, GCLC, GEM, GFAP, GFRA1, GFRA2, GGT5, GHR, GIMAP2, GIMAP4, GIMAP5, GIMAP6, GIMAP8, GIPC3, GJA1, GLB1L2, GLDC, GLDN, GLI3, GLIPR2, GLIS3, GLT8D2, GLUD1, GLUD2, GLUL, GM2A, GMFG, GMIP, GNA12, GNA14, GNAI2, GNB4, GNG12, GNG2, GNG5, GNL3L, GOLIM4, GPC2, GPC4, GPC5, GPC6, GPIHBP1, GPM6B, GPNMB, GPR137B, GPR153, GPR160, GPR17, GPR37, GPR75, GPT2, GRAMD2B, GRAP, GRHL3, GRIA3, GRID1, GRIK3, GRIK4, GRIN3A, GRN, GSDME, GSG1L, GSN, GSTZ1, GUCY1A1, GULP1, GYG2, GYPC, HARBI1, HCFC2, HCK, HCLS1, HDAC1, HEATR5A, HEG1, HEPACAM, HEPH, HERC5, HERC6, HES6, HEY1, HEY2, HEYL, HFE, HHAT, HIPK2, HK2, HLA-C, HLA-DMB, HLA-DQB1, HLA-DRA, HLA-DRB1, HLA-DRB5, HMCN1, HMG20B, HMGB3, HMGCS1, HMGN5, HMMR, HMOX1, HNMT, HNRNPA1L2, HPSE, HSD17B12, HSDL2, HSPA2, HSPB8, HSPG2, HTRA1, HUNK, HYAL2, HYCC1, ICAM1, ID1, ID2, ID3, ID4, IDH2, IDS, IFI16, IFI30, IFI35, IFI44L, IFIH1, IFIT2, IFIT3, IFT70A, IGF2, IGFBP2, IGFBP3, IGFBP7, IGSF1, IGSF11, IGSF3, IGSF6, IKBIP, IKZF1, IL10RA, IL12A, IL13RA1, IL17RD, IL18, IL1RAP, IL33, INAVA, INF2, INHBB, INPP5D, INPPL1, INSYN2A, IP6K3, IQCK, IQGAP2, IRAG1, IRAG2, ISG15, ISLR, ISOC1, ITGA6, ITGAL, ITGB2, ITGB8, ITM2A, ITM2C, ITPR2, ITPRIP, ITPRIPL2, JAG1, JCAD, JPH2, KALRN, KCNE3, KCNF1, KCNH8, KCNIP1, KCNIP3, KCNJ10, KCNJ2, KCNJ8, KCNK2, KCNQ1, KCNS3, KCNT2, KCTD4, KDR, KHDRBS3, KIAA1549, KIAA1671, KIAA1755, KIF11, KIF13B, KIF17, KIF21B, KIF23, KIF24, KIF26A, KIF2A, KIF7, KITLG, KLF10, KLF15, KLHL13, KLHL25, KLHL4, KLHL5, KREMEN2, L3MBTL4, LACTB2, LAIR1, LAMA1, LAMC3, LAMP2, LAP3, LAPTM4B, LAPTM5, LAYN, LBH, LCP1, LCP2, LDB2, LFNG, LGALS3BP, LGALS9, LGR5, LHFPL2, LHFPL3, LIFR, LILRB1, LILRB4, LINGO1, LIPA, LITAF, LIX1, LMO3, LPCAT2, LPL, LRATD2, LRIG1, LRIG3, LRP10, LRP4, LRP5, LRRC1, LRRC10B, LRRC4C, LRRC8A, LRRC8B, LRRC8C, LRRCC1, LRRN1, LRRTM1, LRRTM3, LRRTM4, LSP1, LSR, LTBP1, LTBP4, LUZP2, LY6H, LY96, LYPD1, LYVE1, LYZ, LZTS1, MAFB, MAG, MAGED4, MAGED4B, MAGEL2, MAGT1, MAN2B2, MAOA, MAP1LC3B2, MAP7D3, MAPKAPK3, MAPRE1, MARCKSL1, MASP1, MAST3, MATN2, MATR3, MBOAT1, MCHR1, MCUB, MDFI, MDFIC, MDGA2, MEF2C, MERTK, MEST, METTL1, MEX3A, MFAP3, MFAP4, MFGE8, MFNG, MFSD2A, MGP, MID1IP1, MITF, MKLN1, MKRN3, MKX, MLC1, MMD, MMD2, MMP14, MMP19, MMP2, MMP28, MN1, MNDA, MPEG1, MPST, MRC2, MRO, MRPL19, MRPL24, MS4A4A, MS4A6A, MS4A7, MSI1, MSMP, MSTN, MSX1, MT1X, MT2A, MTAP, MTHFD2, MYBPC1, MYC, MYCN, MYH7, MYLK, MYLK2, MYO10, MYO16, MYO1B, MYO1E, MYO1F, MYO7B, MYOF, NAGLU, NAV1, NBPF10, NCALD, NCAM2, NCAN, NCAPH, NCF2, NCKAP1L, NCKAP5, NDE1, NDN, NDST1, NECAB1, NECAB2, NECTIN2, NECTIN3, NEDD1, NEDD4, NEDD9, NEK6, NES, NEU4, NEURL1B, NFAM1, NGEF, NIBAN1, NID1, NINJ2, NIPAL4, NKAIN4, NKD2, NKX2-2, NLGN3, NLRC5, NLRP3, NMB, NME2, NMI, NOTCH1, NOTCH2, NOTCH3, NPAS3, NPC2, NPL, NPM3, NPNT, NPTX2, NRARP, NRG3, NRGN, NRP1, NRP2, NT5E, NTN1, NTN4, NTRK2, NTSR2, NUF2, NUSAP1, NWD1, NXPH1, NXT2, OAF, OAS1, OAS2, OAS3, ODC1, OLFM2, OLFML2A, OLFML2B, OLFML3, OLIG1, OLIG2, OLR1, OMG, OPHN1, ORAI1, OSBPL11, OSBPL3, OSGIN2, P2RY13, PABPC5, PACC1, PACRG, PADI2, PALM2AKAP2, PAMR1, PANX1, PARD3, PARM1, PARP14, PARP3, PARP4, PARP8, PARP9, PBXIP1, PCBD2, PCDH10, PCDH17, PCDH18, PCDH19, PCDH7, PCDH8, PCDHB16, PCDHB5, PCDHB8, PCDHB9, PCDHGA10, PCDHGB1, PCDHGC3, PCDHGC5, PCOLCE2, PCSK1, PCSK6, PCYT1B, PDE11A, PDE2A, PDE4B, PDE7B, PDGFC, PDGFRA, PDK4, PDLIM5, PDZD2, PDZRN3, PDZRN4, PEA15, PFKFB2, PGCKA1, PGF, PHF21B, PHGDH, PHLDA1, PHLPP1, PHYHIPL, PI16, PID1, PIK3AP1, PIK3R1, PIK3R5, PLA2G4A, PLAAT4, PLAU, PLCB1, PLCB2, PLCL1, PLCXD2, PLEK, PLEKHA2, PLEKHA4, PLEKHG1, PLEKHM3, PLIN3, PLK2, PLP1, PLPP3, PLPPR4, PLPPR5, PLS3, PLTP, PLVAP, PLXND1, PMAIP1, PMEPA1, PMP2, PMP22, PNMA2, PNPO, POC1A, PODN, PODXL, POFUT1, PON2, POPDC1, POPDC3, POU3F2, PPFIBP1, PPIB, PPIC, PPIF, PPP1R14B, PPP1R3C, PPP2R5A, PRDM16, PRELP, PRICKLE2, PRKCA, PRKCQ, PRKD1, PRKD2, PRKX, PRMT2IP, PROM1, PROS1, PRR5L, PRRG1, PRRX1, PRSS23, PRTFDC1, PRTG, PSAT1, PSD4, PSMA2, PSMB8, PSMB9, PSTPIP1, PTGFRN, PTGIS, PTGS1, PTPN13, PTPRC, PTPRJ, PTPRK, PTPRO, PTPRT, PTPRZ1, PTTG1IP, PWP2, PXDN, PYCR1, QKI, QPCT, RAB13, RAB20, RAB31, RAB3IL1, RAC2, RAD9B, RADX, RAMP1, RAMP2, RANBP3L, RAP2A, RAP2B, RASAL3, RASD1, RASGRP3, RASL10A, RASL10B, RASL12, RASSF2, RBM43, RBM47, RCOR2, RCSD1, RDH10, RDX, RELB, RELL1, RENBP, RFTN2, RFX4, RGMA, RGPD3, RGS1, RGS10, RGS4, RHBDF2, RHOBTB1, RHOBTB3, RHOC, RHOG, RHOU, RIN2, RIN3, RIPK2, RIPOR2, RNASE1, RNASEL, RND1, RND2, RND3, RNF125, RNF141, RNF180, ROBO1, ROBO4, RP2, RPL41, RPRM, RPSA2, RSAD2, RTKN, RTN4RL2, RUNX1, RUNX2, RXRA, RXRG, S100A10, S100A11, S1PR2, S1PR3, SACS, SALL1, SALL3, SAMD11, SAMD5, SAMD9, SAMD9L, SAMSN1, SASH1, SASH3, SATB2, SCAMP2, SCARA3, SCD, SCD5, SCFD2, SCG2, SCG3, SCIN, SCN3B, SCRG1, SDC3, SDK1, SDK2, SDS, SDSL, SELENOP, SELL, SELPLG, SEMA3C, SEMA5A, SEMA5B, SEMA6D, SERF1A, SERPINE1, SERPINE2, SERPINF1, SFRP2, SFRP4, SGCD, SGK1, SGSH, SH3BGRL, SH3BP4, SH3KBP1, SH3RF1, SH3RF3, SH3TC1, SH3TC2, SHB, SHC4, SHD, SHISA9, SHROOM2, SHROOM4, SIGLEC10, SIL1, SIPA1, SIPA1L2, SKA3, SLA, SLC10A4, SLC12A4, SLC12A8, SLC14A1, SLC15A2, SLC15A3, SLC16A1, SLC1A2, SLC1A4, SLC1A5, SLC24A4, SLC25A15, SLC25A18, SLC26A4, SLC29A3, SLC2A10, SLC2A13, SLC2A4, SLC2A5, SLC31A2, SLC35D2, SLC35F1, SLC35F2, SLC38A3, SLC38A5, SLC39A11, SLC40A1, SLC44A5, SLC49A4, SLC4A2, SLC4A4, SLC6A9, SLC7A11, SLC7A2, SLC7A7, SLC8A3, SLC9A9, SLCO1C1, SLCO2A1, SLCO2B1, SLFN11, SLFN12, SLIT1, SLITRK2, SMAD1, SMAD3, SMOC1, SNTB1, SNX18, SNX22, SNX7, SORCS1, SORCS3, SORT1, SOX1, SOX11, SOX13, SOX2, SOX21, SOX4, SOX5, SOX6, SOX8, SOX9, SP110, SPARC, SPARCL1, SPATA31H1, SPHK1, SPI1, SPN, SPOCD1, SPON1, SPP1, SPR, SPSB1, SPSB4, SPTLC1, SPTLC3, SRBD1, SRGN, SRI, SRPX, ST6GAL1, ST6GAL2, ST8SIA4, STARD13, STARD8, STC2, STK17B, STK3, STOM, STON2, STOX1, STX17, SUCLG2, SULF1, SULF2, SULT1C4, SUMF1, SUSD1, SUSD5, SYDE1, SYK, SYNC, SYNPO2, SYPL1, SYT17, SYTL3, SYTL4, TAFA2, TAGAP, TAL1, TAMALIN, TANC2, TAPBPL, TARDBP, TAX1BP3, TBX15, TBXA2R, TBXAS1, TCF12, TCF7L2, TCIM, TCN2, TEAD1, TET2, TF, TGFB1, TGFB2, TGFBI, TGFBR2, TGFBR3, TGIF1, TGIF2, THBS2, THBS4, THRB, THSD4, THSD7A, TICAM1, TIE1, TIMP2, TIMP3, TIPE2, TIPE3, TJP1, TLR1, TLR3, TLR4, TLR5, TM6SF1, TM7SF3, TMC6, TMCC3, TMCO4, TMED1, TMEM100, TMEM106A, TMEM117, TMEM119, TMEM123, TMEM131L, TMEM132B, TMEM140, TMEM144, TMEM150C, TMEM176A, TMEM176B, TMEM181, TMEM45A, TMEM47, TMEM86A, TMEM97, TMPRSS5, TMT1A, TMTC1, TNC, TNFAIP3, TNFRSF10B, TNFRSF19, TNFRSF1A, TNFRSF1B, TNFRSF21, TNIP2, TNS1, TOP1MT, TOR3A, TOX, TOX2, TOX3, TP53, TP53BP2, TP53I3, TPBG, TPP1, TPX2, TRAF3IP2, TRAF4, TRIL, TRIM14, TRIM21, TRIM22, TRIM36, TRIM5, TRPS1, TSHZ3, TSKU, TSPAN11, TSPAN12, TSPAN14, TSPAN3, TSPAN6, TSPO, TST, TTC28, TTYH2, TXNDC5, TXNIP, TYMS, TYROBP, UCP2, UGGT2, UGT8, UHRF1, USH1C, USP18, USP43, UTRN, VAMP5, VAMP8, VANGL1, VAT1, VAV1, VAV2, VCAM1, VCAN, VGF, VIM, VIPR2, VSIG4, VSIR, VWA2, VWA5A, VWF, VXN, WDR5B, WIPF1, WLS, WNT5A, WNT5B, WNT7A, WNT7B, WWC1, XYLT1, YES1, ZBTB42, ZBTB47, ZBTB7C, ZC3HAV1, ZCCHC24, ZDHHC22, ZDHHC4, ZEB1, ZEB2, ZFHX3, ZFHX4, ZFP36L1, ZFP36L2, ZHX2, ZMAT4, ZMYND15, ZNF217, ZNF277, ZNF287, ZNF396, ZNF469, ZNF488, ZNF503, ZNF572, ZNF578, ZNF737, ZNF853, ZSCAN23, ZSWIM4, ZWINT

Column: mmc3.xlsx-Classical-Differentially_expressed_genes_in_classical_subtype_GBM
Genes (1981): A2M, AADAT, AASS, ABCA1, ABCC3, ABCC4, ABCC9, ABCD1, ABCG2, ABHD15, ABHD4, ABHD5, ABI3, ACE, ACP5, ACSS3, ACTA2, ACTB, ACTG1, ACTL6A, ACTMAP, ACTN1, ACTN2, ACVRL1, ADA, ADAM12, ADAMTS14, ADAMTS9, ADAMTSL4, ADAP2, ADCY7, ADH5, ADISSP, ADM, ADORA3, ADPRH, ADSS1, AEBP1, AEN, AFAP1L1, AGA, AGPAT2, AGPAT5, AGRN, AGTRAP, AHCY, AHR, AIF1, AIMP2, AKAP13, AKAP19, AKNA, ALCAM, ALDH1B1, ALDH1L1, ALDH3B1, ALDH4A1, ALK, ALOX5AP, ALPK3, AMIGO2, ANG, ANGPT2, ANGPTL4, ANKRD45, ANO6, ANPEP, ANTXR1, ANTXR2, ANXA1, ANXA2, ANXA4, ANXA5, AP1S1, AP3B1, APBB1IP, APCDD1, APH1A, APLF, APLN, APLNR, APOBEC3C, APOC1, APOE, APOL1, APOL3, APOL6, APOM, AQP1, AQP4, ARAP2, ARC, ARHGAP10, ARHGAP11A, ARHGAP18, ARHGAP25, ARHGAP30, ARHGAP31, ARHGAP42, ARHGAP6, ARHGDIB, ARHGEF15, ARHGEF6, ARID5A, ARID5B, ARL4A, ARL6IP6, ARPC1B, ARRDC4, ARSD, ASAP1, ASAP3, ASCL1, ATAD2, ATF3, ATP10D, ATP13A4, ATP6V0E1, ATP7A, ATP8B1, AURKA, AXL, B2M, B3GALNT2, B3GNT2, B3GNT5, B3GNT7, B3GNT9, B4GALT2, B9D2, BAALC, BACE2, BAIAP3, BARD1, BATF2, BATF3, BAZ1A, BBOX1, BBS12, BCAM, BCAN, BCAT1, BCHE, BCKDHA, BCL11B, BCL2L11, BCL2L12, BCL3, BCL6B, BDH2, BEND5, BGN, BIN2, BIRC3, BLM, BLOC1S1, BLVRB, BMP2, BMP7, BMP8A, BMPR1B, BNC2, BRCA1, BRCA2, BRIP1, BST1, BST2, BTG3, BTK, BTN3A2, BUB1B, BYSL, BZW2, C19orf38, C1GALT1C1, C1QA, C1QB, C1QC, C1QL1, C1QTNF1, C1QTNF6, C1R, C1RL, C1S, C1orf198, C1orf54, C2, C20orf96, C22orf23, C2orf72, C3, C3AR1, C3orf38, C4A, C5AR1, C6orf120, C7orf25, CA12, CA2, CA3, CACHD1, CACNA2D4, CACNG4, CALCRL, CALHM2, CALHM5, CALR, CALU, CANT1, CANX, CAP1, CAPG, CAPN5, CARD10, CARD16, CARD6, CARHSP1, CASP1, CASP4, CASP7, CASP8, CASZ1, CAT, CAV1, CAV2, CAVIN1, CBFB, CBR1, CBX2, CC2D2A, CCDC102A, CCDC102B, CCDC14, CCDC15, CCDC152, CCDC160, CCDC3, CCDC34, CCDC71, CCDC73, CCDC74A, CCDC8, CCDC80, CCDC86, CCL2, CCN1, CCN2, CCNB1, CCNB2, CCND1, CCND2, CCNYL1, CCRL2, CD109, CD14, CD151, CD163, CD24, CD248, CD276, CD300A, CD302, CD34, CD36, CD37, CD38, CD4, CD44, CD53, CD58, CD63, CD68, CD74, CD81, CD82, CD9, CD93, CD99, CDC14A, CDC14B, CDC20, CDC25A, CDC25C, CDC42EP1, CDC42EP3, CDC6, CDCA4, CDCA5, CDCA7, CDCA7L, CDCA8, CDH11, CDH13, CDH2, CDH4, CDH5, CDH6, CDK1, CDK2, CDK2AP1, CDK4, CDK6, CDKN1A, CDKN1C, CDKN2B, CDKN2C, CDKN3, CDT1, CDYL, CEBPA, CEBPB, CEBPD, CELSR1, CENPB, CENPF, CENPH, CENPI, CENPK, CENPL, CENPM, CENPN, CENPQ, CENPW, CETN2, CFAP119, CFH, CFI, CGNL1, CH25H, CHCHD5, CHEK1, CHEK2, CHI3L1, CHL1, CHPF, CHST14, CHST15, CHST2, CHST3, CHST7, CHST9, CIAO2A, CIB1, CISH, CITED1, CKAP4, CKLF, CKS1B, CKS2, CLCF1, CLDN1, CLEC14A, CLEC1A, CLEC2B, CLEC2D, CLEC7A, CLIC1, CLIC4, CLN5, CLPB, CLU, CMPK2, CMTM1, CMTM3, CMTM6, CNDP2, CNIH3, CNKSR3, CNN2, CNN3, COL12A1, COL14A1, COL1A1, COL1A2, COL3A1, COL4A1, COL4A2, COL4A5, COL5A1, COL5A2, COL5A3, COL6A2, COL6A3, COL9A3, COMMD10, COPZ2, COQ2, COTL1, CP, CPM, CPNE2, CPNE5, CPS1, CPT1A, CPT2, CRACD, CRB2, CREB3L1, CREB3L2, CRIP1, CRIP2, CRISPLD1, CRTAP, CRYBG3, CRYZ, CSF1R, CSF2RB, CSF3R, CSGALNACT1, CSPG4, CSPG5, CSRP2, CST3, CTDSP1, CTF1, CTHRC1, CTNNA1, CTNNAL1, CTNS, CTSB, CTSC, CTSO, CTSS, CTXN1, CX3CL1, CX3CR1, CXCL14, CXCL16, CXCR4, CYB561D2, CYBA, CYBB, CYBRD1, CYFIP1, CYP1B1, CYP27A1, CYP27B1, CYREN, CYTH4, CYTIP, DAD1, DAG1, DAP, DAPK1, DARS2, DBI, DBX2, DCAF13, DCDC2, DCHS1, DCLK2, DCN, DCTD, DCX, DDAH2, DDIT4L, DDN, DDO, DDOST, DDR1, DDTL, DDX28, DDX60, DDX60L, DECR1, DEGS1, DENND2A, DENND2D, DENND3, DEPDC1B, DEPDC7, DERA, DGAT2, DHCR7, DHRS3, DHRSX, DIAPH3, DIPK1C, DIPK2B, DIRAS3, DISC1, DLC1, DLEC1, DLL1, DLL3, DNAAF19, DNAH7, DNAH9, DNAI7, DNALI1, DNASE2, DOCK10, DOCK11, DOCK2, DOCK6, DOCK8, DOK1, DOK5, DOLK, DPCD, DPEP2, DPY19L1, DPY19L4, DPYD, DPYSL3, DRAM1, DRC9, DRP2, DSEL, DTX3L, DTYMK, DUSP18, DUSP6, DYNC2I2, DYNLT1, DYRK3, E2F1, E2F3, EBF4, ECE1, ECM2, EDNRA, EDNRB, EEPD1, EFEMP1, EFEMP2, EFNB1, EFNB3, EGFLAM, EGFR, EGLN3, EGR1, EGR3, EHD2, EHHADH, EIF3CL, EIF4A1, EIF4EBP1, EIF4EBP3, EIF5AL1, ELF1, ELF4, ELFN1, ELOVL1, ELOVL2, EMB, EMCN, EME1, EMID1, EMILIN1, EMILIN2, EMILIN3, EML1, EMP1, EMP3, ENAH, ENC1, ENG, ENKUR, ENO1, ENPP6, ENTREP1, EPAS1, EPB41L2, EPB41L4A, EPHA2, EPHA3, EPHB2, EPHB4, EPSTI1, ERAP1, ERAP2, ERBB2, ERBIN, ERCC6L, ERCC8, ERF, ERGIC3, ERI1, ERMAP, ESAM, ESRP2, ETFRF1, ETNK2, ETS1, ETV4, ETV5, ETV6, EVC, EVI2B, EYA2, EZR, F12, F13A1, F3, F8, FADD, FADS2, FAM111A, FAM124B, FAM181A, FAM181B, FAM20A, FAM20C, FAM78A, FAM81A, FANCD2, FANCF, FANCI, FARP1, FAS, FAT3, FAT4, FBLIM1, FBLN5, FBN1, FBXL18, FBXL7, FBXO32, FBXO36, FBXW9, FCER1G, FCGBP, FCGR1A, FCGR2A, FCGR3A, FCGRT, FDXACB1, FERMT1, FERMT2, FERMT3, FES, FGD2, FGD3, FGD5, FGF11, FGF2, FGL2, FHL3, FIBIN, FILIP1L, FJX1, FKBP10, FKBP1A, FKBP5, FKBP9, FLI1, FLNA, FLNC, FLT3LG, FLT4, FLVCR2, FMO4, FMOD, FN1, FNDC3B, FOS, FOSL1, FOXC1, FOXD1, FOXF2, FOXJ1, FOXM1, FOXO1, FOXO3B, FOXS1, FPGT, FPR1, FREM2, FRMD4B, FRZB, FSCN1, FSTL1, FTL, FUCA2, FXYD5, FYB1, FYCO1, FZD5, FZD8, G6PC3, GAB1, GAB3, GADD45A, GAL3ST4, GALM, GALNT1, GALNT10, GALNT2, GAR1, GAS1, GASK1B, GATD3, GBE1, GBP1, GBP2, GBP3, GBP4, GDF1, GEM, GFAP, GGT5, GIMAP2, GIMAP4, GIMAP5, GIMAP6, GIMAP8, GINS2, GINS4, GIPC3, GJA1, GJA4, GJB2, GLB1L2, GLDC, GLI2, GLI3, GLIPR1, GLIPR2, GLIS3, GLT8D2, GLUD2, GM2A, GMFG, GMIP, GMPR, GNA12, GNA14, GNAI2, GNB4, GNG11, GNG12, GNG2, GNG5, GNL3L, GNS, GOLIM4, GOSR2, GPC2, GPC4, GPC6, GPM6B, GPNMB, GPR137B, GPR160, GPR37, GPR4, GPSM3, GPX1, GPX7, GRAMD2B, GRAP, GRIA3, GRIK1, GRIK3, GRN, GSDMD, GSDME, GSG1L, GSN, GSTK1, GSTZ1, GTSE1, GUCY1A1, GULP1, GYG2, GYPC, HAAO, HAPLN3, HARBI1, HAUS1, HAVCR2, HCFC2, HCK, HCLS1, HCST, HDAC1, HEG1, HEPACAM, HEPN1, HERC5, HERC6, HES1, HES6, HEY1, HEY2, HEYL, HFE, HGF, HHAT, HHEX, HK2, HLA-A, HLA-B, HLA-C, HLA-DMA, HLA-DMB, HLA-DOA, HLA-DPA1, HLA-DPB1, HLA-DQB1, HLA-DRA, HLA-DRB1, HLA-DRB5, HLA-E, HM13, HMCN1, HMG20B, HMGB2, HMGB3, HMGCL, HMGN4, HMMR, HMOX1, HNMT, HOPX, HP, HPSE, HS2ST1, HSD17B10, HSD17B12, HSD17B8, HSDL2, HSPA5, HSPA6, HSPB1, HSPB6, HSPB8, HSPG2, HTRA1, HVCN1, HYAL2, HYCC1, ICAM1, ICAM3, ID1, ID2, ID3, ID4, IDH1, IDH2, IDS, IER3, IER5L, IFI16, IFI30, IFI35, IFI44, IFI44L, IFI6, IFIH1, IFIT3, IFITM1, IFITM2, IFITM3, IFNGR2, IFT70A, IGDCC4, IGF2, IGFBP2, IGFBP3, IGFBP4, IGFBP5, IGFBP7, IGSF11, IGSF3, IGSF6, IKBIP, IKZF1, IL10RA, IL12A, IL13RA1, IL15RA, IL17RD, IL18, IL1RAP, IL2RG, IL32, IL33, IL4I1, ILF2, IMPA2, IMPACT, INAVA, INF2, INHBB, INMT, INPP5D, INPPL1, INSYN2A, IQCH, IQCK, IQGAP1, IQGAP2, IRAG2, IRAK1, IRAK4, IRF1, ISG15, ISG20, ISLR, ISOC1, ITGA1, ITGA2, ITGA5, ITGA6, ITGA7, ITGAL, ITGAX, ITGB1, ITGB2, ITGB4, ITGB7, ITGB8, ITM2A, ITM2C, ITPA, ITPKB, ITPR2, ITPRIP, ITPRIPL2, JAG1, JAM2, JAM3, JPH2, KALRN, KANK2, KCNE3, KCNE4, KCNF1, KCNIP1, KCNJ2, KCNJ8, KCNK2, KCNMB1, KCNQ1, KCNT2, KDELR1, KDELR2, KDELR3, KDR, KIAA0040, KIAA1549, KIF11, KIF15, KIF17, KIF23, KIF24, KIF2C, KIF7, KIF9, KITLG, KLF10, KLHL13, KLHL25, KLHL4, KPNA2, L3MBTL4, LACTB2, LAIR1, LAMA1, LAMA2, LAMA4, LAMB2, LAMC1, LAMC3, LAMP2, LANCL2, LAP3, LAPTM4A, LAPTM4B, LAPTM5, LAT2, LAYN, LBH, LCP1, LCP2, LCTL, LDB2, LEF1, LENG9, LFNG, LGALS1, LGALS3, LGALS3BP, LGALS9, LGMN, LHFPL2, LHFPL3, LIFR, LILRB1, LILRB2, LILRB4, LIMD1, LIMD2, LITAF, LIX1, LMAN2, LMO2, LMO4, LOX, LOXL2, LOXL3, LPAR2, LPAR6, LPCAT2, LPL, LRATD1, LRATD2, LRIG1, LRIG3, LRP10, LRP4, LRP5, LRRC17, LRRC42, LRRC4C, LRRC8B, LRRC8C, LRRCC1, LRRN1, LRRN3, LRRN4CL, LSP1, LTBP1, LTBP4, LTBR, LUM, LY96, LYL1, LYPD1, LYZ, LZTS1, MAD2L1, MAFB, MAFF, MAGED4, MAGED4B, MAGT1, MAN2B1, MAN2B2, MANF, MAOB, MAP1LC3B2, MAP7D3, MAPKAPK3, MAPRE1, MASP1, MAST3, MATN2, MATN3, MATR3, MBOAT1, MCC, MCHR1, MCM2, MCM5, MCUB, MDFI, MDFIC, MDK, MECOM, MERTK, MEST, METTL1, MEX3A, MFAP3, MFAP4, MFGE8, MFNG, MFSD1, MFSD2A, MGP, MIDN, MINDY4, MIPEP, MITF, MKRN3, MLC1, MLEC, MMP14, MMP19, MMP2, MMP25, MMP28, MNDA, MORN2, MOV10, MPEG1, MPST, MPV17L2, MR1, MRC2, MRPL19, MRPL24, MRPS12, MS4A4A, MS4A6A, MS4A7, MSH5, MSI1, MSMP, MSN, MSR1, MSTN, MSX1, MT1X, MT2A, MTHFD2, MUC1, MX1, MX2, MXRA8, MYC, MYCN, MYCT1, MYL12A, MYL9, MYLK, MYLK2, MYO10, MYO1B, MYO1E, MYO1F, MYO5B, MYOF, NAGA, NAGLU, NAGS, NAMPT, NAT1, NAV1, NAXE, NBPF10, NCALD, NCAN, NCAPG, NCAPG2, NCAPH, NCF1, NCF2, NCKAP1L, NCKAP5, NCSTN, NDE1, NECAB1, NECAP2, NECTIN2, NECTIN3, NEDD1, NEDD4, NEDD9, NEK11, NEK6, NES, NEURL1B, NFAM1, NFATC1, NFKB2, NGEF, NHSL3, NIBAN1, NID1, NID2, NIP7, NIPSNAP2, NKAIN4, NKX2-2, NLGN3, NLRC5, NLRP3, NMB, NME1, NME2, NMI, NMNAT1, NMNAT3, NMRAL1, NNMT, NOP10, NOS2, NOTCH1, NOTCH2, NOTCH3, NPAS3, NPC2, NPHP1, NPL, NPM3, NPNT, NPTX2, NQO1, NRARP, NRAS, NRGN, NRM, NRP1, NRP2, NT5E, NTN1, NUDT1, NUDT14, NUF2, NUP37, NUSAP1, NXT1, NXT2, OAF, OAS1, OAS2, OAS3, OASL, OCIAD2, ODC1, OLFM2, OLFML2A, OLFML2B, OLFML3, OLIG1, OLIG2, OLR1, OPN3, ORAI1, ORMDL2, OSBPL10, OSBPL3, OSMR, OST4, OSTC, OXTR, P2RY1, P2RY13, PABPC1L, PACC1, PACRG, PAICS, PALLD, PALMD, PAMR1, PANX1, PARD3, PARP12, PARP14, PARP4, PARP9, PARS2, PARVA, PARVG, PAX8, PBXIP1, PCBD2, PCDH10, PCDH17, PCDH18, PCDH19, PCDH7, PCDH8, PCDHB16, PCDHB7, PCDHB8, PCDHB9, PCDHGB2, PCDHGC3, PCNA, PCOLCE2, PCSK1, PCSK5, PDE4B, PDE7B, PDE8A, PDF, PDGFA, PDGFC, PDGFRA, PDGFRB, PDIA4, PDIA5, PDIA6, PDK3, PDLIM1, PDLIM4, PDLIM5, PDLIM7, PDPN, PDZD11, PDZRN3, PEAK3, PEMT, PEPD, PEX10, PEX11G, PEX2, PFKFB2, PFN1, PGCKA1, PGD, PGF, PGLS, PGM2, PHB1, PHETA2, PHGDH, PHLDA1, PHLDA3, PID1, PIF1, PIGT, PIGW, PIK3AP1, PIK3R5, PIK3R6, PIMREG, PIPOX, PIRT, PLA2G4A, PLA2G5, PLAAT1, PLAAT4, PLAT, PLAU, PLAUR, PLB1, PLBD1, PLCB2, PLCE1, PLCG2, PLEK, PLEKHA2, PLEKHA4, PLEKHF2, PLEKHG1, PLEKHG2, PLEKHO2, PLIN2, PLIN3, PLK2, PLK3, PLOD1, PLOD2, PLOD3, PLP2, PLPP3, PLPPR4, PLPPR5, PLS3, PLSCR1, PLSCR4, PLTP, PLVAP, PLXND1, PMEPA1, PMM2, PMP2, PMP22, PNMA2, PNO1, PNP, PNPO, POC1A, PODN, PODXL, POFUT1, POGLUT3, POLD4, POLE2, POLQ, POLR2G, POLR2L, PON2, POPDC1, POU3F2, PPFIBP1, PPIB, PPIC, PPP1CB, PPP1R14B, PPP1R3B, PRCP, PRDM5, PRDX4, PRDX6, PREX1, PRF1, PRH1, PRICKLE2, PRICKLE3, PRKCA, PRKD1, PRKD2, PRKD3, PRKX, PRMT2IP, PROCR, PROM1, PROS1, PRR11, PRR5, PRR5L, PRRX1, PRSS23, PRTFDC1, PRTG, PSAT1, PSD4, PSENEN, PSKH1, PSMA2, PSMB3, PSMB8, PSMB9, PSME1, PSPH, PSRC1, PTAFR, PTGFRN, PTGIS, PTGS1, PTK7, PTN, PTP4A3, PTPN13, PTPN6, PTPN7, PTPRC, PTPRO, PTPRZ1, PTTG1, PTTG1IP, PTX3, PWP2, PXDN, PXMP4, PYCR1, PYGL, QKI, QNG1, QPCT, QPRT, RAB13, RAB20, RAB31, RAB32, RAB34, RAB36, RAB3IL1, RAB42, RAC2, RACGAP1, RAD51, RAD51AP1, RAD9B, RAMP1, RAMP2, RAMP3, RANBP3L, RAP2B, RASGRP3, RASGRP4, RASL12, RASSF2, RAVER1, RBBP8, RBBP9, RBM43, RBM47, RBMS1, RBP1, RBPMS2, RCBTB2, RCSD1, RDH10, RDX, RELB, RELL1, RENBP, REST, RFC2, RFTN1, RFX2, RFX4, RFXANK, RGMA, RGPD3, RGS1, RGS10, RGS16, RGS19, RGS6, RHBDD2, RHBDF2, RHOA, RHOBTB1, RHOBTB3, RHOC, RHOG, RHOJ, RHOU, RHPN1, RIBC1, RIGI, RIN2, RIN3, RIPK2, RNASE4, RNASEH2A, RNASEL, RNASET2, RND2, RND3, RNF180, ROBO4, ROMO1, RP2, RPL41, RPN1, RPN2, RPP40, RPSA2, RRAS, RREB1, RSAD2, RTKN, RUNX1, RUNX2, RUNX3, RUVBL1, S100A10, S100A11, S100A16, S100A2, S100A4, S100A6, S100A9, S1PR2, S1PR3, SACK1D, SALL1, SALL3, SAMD9, SAMD9L, SAMSN1, SASH3, SATB2, SCAMP2, SCARA3, SCARF2, SCFD2, SCIN, SCRG1, SDC1, SDC3, SDC4, SDF2L1, SDK1, SDK2, SDSL, SEC11A, SEC14L2, SEC61A1, SEC61G, SECTM1, SELENON, SELENOP, SELL, SELPLG, SEMA5A, SEMA5B, SEMA6D, SERF1A, SERINC2, SERPINA1, SERPINB8, SERPINE1, SERPINF1, SERPING1, SERPINH1, SERTAD1, SERTAD3, SFRP4, SGO2, SGSH, SH2B3, SH2D4A, SH3BGR, SH3BGRL, SH3BGRL3, SH3BP2, SH3BP4, SH3KBP1, SH3RF1, SH3RF3, SH3TC1, SHB, SHC4, SHCBP1, SHISA5, SHISA9, SHKBP1, SHROOM2, SHROOM4, SIGLEC10, SIL1, SIPA1, SIPA1L2, SIX5, SKA1, SKA3, SLA, SLC11A1, SLC12A4, SLC12A7, SLC12A8, SLC14A1, SLC15A2, SLC15A3, SLC16A1, SLC16A3, SLC16A4, SLC1A3, SLC1A5, SLC25A13, SLC25A15, SLC25A20, SLC26A4, SLC2A10, SLC2A5, SLC31A1, SLC35D2, SLC35F1, SLC35F2, SLC37A2, SLC38A3, SLC38A5, SLC39A1, SLC3A2, SLC40A1, SLC43A3, SLC49A4, SLC4A2, SLC4A4, SLC66A3, SLC6A9, SLC7A11, SLC7A7, SLC9A9, SLCO1C1, SLCO2A1, SLCO2B1, SLFN11, SLFN12, SLFN13, SLIT1, SMAD1, SMAD3, SMC4, SMO, SMOX, SNRPD2, SNTB1, SNURF, SNX7, SOCS2, SOCS3, SOD2, SOD3, SORT1, SOX11, SOX2, SOX21, SOX4, SOX6, SOX8, SOX9, SP100, SP110, SP140L, SPA17, SPARC, SPARCL1, SPATA24, SPATA6, SPDYE8, SPHK1, SPI1, SPN, SPOCD1, SPP1, SPR, SPRED1, SPRY1, SPRY4, SPSB1, SPSB4, SPTLC1, SPTLC3, SQOR, SRBD1, SRGN, SRI, SRPRB, SRPX, SRR, SSBP1, SSR2, SSR3, ST6GAL1, ST8SIA4, STAB1, STARD8, STAT1, STC2, STEAP3, STIL, STING1, STK17A, STK17B, STK3, STK32B, STON2, STX17, SUCLG2, SULF2, SULT1C4, SUMF1, SUMF2, SURF4, SUSD1, SWAP70, SYDE1, SYK, SYNC, SYNM, SYPL1, SYS1, SYT17, SYTL3, SYTL4, TACC3, TAGAP, TAGLN2, TAP1, TAPBPL, TARDBP, TAX1BP3, TBX15, TBX19, TBX2, TBXA2R, TBXAS1, TCF12, TCF3, TCF7, TCIM, TCIRG1, TCN2, TCTN1, TEAD1, TEAD2, TEAD3, TES, TEX264, TFCP2L1, TFPI, TGFB1, TGFB1I1, TGFB2, TGFB3, TGFBI, TGFBR2, TGFBR3, TGIF1, TGIF2, THBD, THBS1, THBS2, THBS4, TICAM1, TIE1, TIMELESS, TIMM8B, TIMP1, TIMP2, TIMP3, TIPARP, TIPE2, TIPE3, TJP1, TK1, TLCD1, TLR1, TLR2, TLR3, TLR4, TLR5, TM4SF1, TM6SF1, TM7SF3, TM9SF1, TMBIM1, TMBIM6, TMCC3, TMCO1, TMCO4, TMED1, TMED10, TMED2, TMED5, TMED7, TMED9, TMEM100, TMEM106A, TMEM117, TMEM119, TMEM123, TMEM131L, TMEM140, TMEM150C, TMEM154, TMEM158, TMEM176A, TMEM176B, TMEM179B, TMEM185B, TMEM187, TMEM204, TMEM44, TMEM45A, TMEM47, TMEM53, TMEM54, TMEM60, TMEM64, TMEM71, TMSB10, TMSB15A, TMX1, TNC, TNFAIP2, TNFAIP3, TNFAIP8, TNFRSF10B, TNFRSF10D, TNFRSF11B, TNFRSF12A, TNFRSF19, TNFRSF1A, TNFRSF1B, TNFRSF21, TNFSF10, TNFSF13B, TNIP2, TNS1, TOP1MT, TOR3A, TOX, TOX3, TP53, TP53I13, TP53I3, TPBG, TPP1, TPST1, TPX2, TRAF3IP2, TRAF4, TRAF5, TRAM1, TRIB2, TRIL, TRIM14, TRIM21, TRIM22, TRIM24, TRIM36, TRIM38, TRIM47, TRIM5, TRIP10, TRIP13, TRIP6, TRMT2B, TRPS1, TSC22D4, TSEN34, TSHZ3, TSKU, TSPAN12, TSPAN14, TSPAN3, TSPAN6, TSPO, TST, TTC23, TTF2, TTYH1, TTYH2, TUBA1A, TUBA1C, TUBB6, TWSG1, TXNDC17, TXNDC5, TYMS, TYROBP, UACA, UAP1L1, UBA7, UBE2L6, UBE2T, UCP2, UGGT2, UHRF1, UNC93B1, USP18, UTRN, VAMP5, VAMP8, VANGL1, VASN, VASP, VAT1, VAV1, VAV2, VAV3, VCAM1, VCAN, VEGFA, VGF, VIM, VPS25, VRK2, VSIG4, VSIR, VWA1, VWA5A, VWF, VXN, WAS, WASF2, WDR1, WDR35, WDR5B, WDR62, WEE1, WIPF1, WLS, WNT5A, WWTR1, XAF1, YAP1, YES1, YIF1A, ZBTB42, ZBTB7C, ZBTB9, ZC3HAV1, ZDHHC12, ZDHHC4, ZFAND3, ZFHX3, ZFHX4, ZFP36, ZFP36L1, ZFP36L2, ZMPSTE24, ZMYND15, ZNF20, ZNF217, ZNF277, ZNF287, ZNF311, ZNF367, ZNF396, ZNF503, ZNF713, ZNF837, ZNF853, ZNF90, ZP3, ZSWIM4, ZWINT
